Paper: PMC7649358
Source: Rummagene, which extracts columns of genes from supplementary tables. Genes are given as human symbols even where the study used another organism, and not in the table's order.

Column: Table_2.docx-0-Genes
Caption: Click here for additional data file
Genes (13): FOXA1 PAG1 SRC POLE LRP5 EXT1 AFF2 KMT2A KDM5C MITF CDH11 ASXL1 HCLS1

Column: Table_1.docx-0-Gene_list
Caption: in the proband’s family members. Targeted sequencing of a panel of 1021 genes ( **Supplementary Table S1**)  Click here for additional data file
Genes (106): H3-5 EPC1 CRTC1 PSMB1 IL7R PIK3CB FLI1 C8orf34 MNX1 BRAF RSPO2 APEX1 H3C2 H1-4 PC LAMA2 CREBBP FCGR2B WDTC1 TUBB3 MUTYH ABL1 RET ACTG2 NOTCH1 PRKAR1A RHOT1 HGF KDR RAF1 EPHA3 SLC67A1 ARID1A TNN FGFR3 AHNAK RNF43 PREX2 LRP6 IL21R NIN BRSK1 NCF4 STAT5A CCND1 ATP2B3 CBR1 CDK8 FUBP1 SF3B1 CYP2D6 MYH10 TGFBR2 CLP1 MIOS CTNNA2 PABPC3 NRXN1 POM121 EZR SNCAIP SOX9 PTPRJ SPSB4 SEMA3A CD5L KMT2A AGO3 ERCC2 MAX SERPINB4 AXIN2 KDM2B TRIM58 MAML3 RANBP2 DDR2 GPC3 ERRFI1 IRF6 FAM135B PLAC8 ALK ABCA13 DPYD TCL1A PER1 DIS3L2 PALB2 OPCML COL2A1 VEGFA UMPS GIGYF1 ZIC3 XBP1 FRMPD4 MYCL IFITM3 BCLAF1 TAF1L ASCL4 CHD6 FANCG HOXD11 TGM2

Column: Table_1.docx-0-Gene_list_1
Caption: in the proband’s family members. Targeted sequencing of a panel of 1021 genes ( **Supplementary Table S1**)  Click here for additional data file
Genes (103): NSD2 CRYBG3 RIT1 MKI67 SEMA3E ASH1L APOBEC3B RASA1 BCL2L11 DLC1 H2AC6 SPTA1 CCND2 FCRL4 HCLS1 XPC EPHA5 ZNF217 CHD8 BAZ2B FUS PGR OR11G2 PTPRK LCP1 ABCB1 VHL MPO HOXD13 FLNC RSPO3 CDA AKAP9 SLC22A2 ESR1 DICER1 SRC NCK1 ESR2 TUSC3 COL5A1 BRCA1 SETD2 NCOA4 MAP3K13 NKX3-1 MCL1 AXL FGFR1 POM121L12 TMEM127 BRWD1 INPP4B EPHA1 NTM CYP3A4 DRGX GAB2 LRRC7 ACVR2A H4C9 PSMB5 IL6 MYC HNF1A THBS1 IGF2 RARA PCDH18 PTCH1 TNPO1 KEAP1 SUCLG1 BCORL1 ARID1B CACNA1D TAL1 ITGB3 EIF3A CBR3 GKN2 PAX5 UPF3B FGFR4 PAG1 FANCM SFPQ KDM3B CDKN1A PIK3CG PLAG1 TCP11 NOTCH2 SNTG1 ADGRA2 TRIO ABL2 MYH11 ROS1 PRF1 CTNND1 CLSPN CRKL

Column: Table_1.docx-0-Gene_list_2
Caption: in the proband’s family members. Targeted sequencing of a panel of 1021 genes ( **Supplementary Table S1**)  Click here for additional data file
Genes (106): NLRC3 SLX4 THBS2 ASMTL RB1 TEC SNX29 FMN2 ACVRL1 RSPO2 FGFR2 MYH14 PCLO ARID2 MSH4 PIK3R1 CSF1R ACVR1B PTPRO TBL1XR1 FXR1 EPHA4 FAS STAG2 CCND3 RPS6KB1 COL5A2 NOTCH3 CDKN1B ZNF384 DTX1 NCOA2 BRAF MDM2 GPX1 ETS1 FH SUCLG2 ABCC1 GLB1L3 EPHB2 EIF4G3 POTEG DNMT3A ARAP3 CACNA1E TMPRSS2 TOP2B NUTM2A RNF213 BBS9 CDH11 USH2A NOTCH2 BTLA HLF BRCA2 PTGS1 SRD5A2 WT1 LRRK2 KEL MRTFA HSD3B1 B2M KMT2C CUX1 ALB TRPC5 SGCZ LRTM3 CLTC IRF2 CYP3A5 SEMA6A IL6ST RASGRP1 KIT CSF1 SLC22A3 PAK1 PLCB1 PRKAA1 FGF10 LEF1 RUNX1T1 ITK IGF2R PTCH2 PHF1 GALNT12 PBRM1 BCR XRCC1 EXT1 H2AC11 NTRK2 HCN1 CHD9 HOXB13 DMD NSD3 OR2T4 TXNIP MAPK3 MYCL

Column: Table_1.docx-0-Gene_list_3
Caption: in the proband’s family members. Targeted sequencing of a panel of 1021 genes ( **Supplementary Table S1**)  Click here for additional data file
Genes (105): CADM2 PCK1 GATA3 PTPRT H2AC16 NCOR2 ADAM29 USP6 MPL BRCA1 MYCN MCC ASXL1 SLC34A2 NTRK1 AMOT RBM10 ETV1 HSD3B2 PIK3R2 TENM3 KRAS BCAS1 FMR1 CDH18 IGLL5 IRS2 RBL1 NUMA1 GRB7 DCC TNFAIP3 SRGAP1 EXT2 PRKCB SERP2 CTCF NOD1 COL5A3 RUNX1 ZNF521 MDM4 WIPF1 IMPG1 HRAS FGF14 TBX15 NOTCH4 LYN ARFGEF1 OR4A15 STAT3 CYBA MSN RUNX2 AKT1 GLI1 FYN SULT1A1 HMCN1 PIK3C2A SMAD2 CNOT3 FLCN TRRAP MYH9 EPHB6 ELF1 HDAC9 SLCO1B3 SOD2 TP53BP1 ITSN1 ASPM FGFR3 PLCG1 CCNE1 ROBO1 KIF5B FAT1 CDKN2A EGFR LGALS8 PTEN CSF3R POU2AF1 THRAP3 BRD4 YBX1 BIRC2 CCNA1 PCSK6 PAK3 ABCC11 BUB1 TENT5C DNAH6 BAP1 DUSP22 PTGS2 EPHA7 CHFR TYMS XPO1 SH3PXD2A

Column: Table_1.docx-0-Gene_list_4
Caption: in the proband’s family members. Targeted sequencing of a panel of 1021 genes ( **Supplementary Table S1**)  Click here for additional data file
Genes (105): FGF23 PDCD1LG2 IGSF10 ABCC2 XRCC2 PMS1 MLLT3 ADAMTS5 GRM3 PLCG2 ETV5 ZNF638 NOS3 SDHA SMAD4 SLIT1 NCSTN LRP1B EZH2 KNSTRN SHH CYP19A1 HSP90AB1 PPP1R17 JAK1 LZTS1 KLB MYD88 ING1 FZD1 MYO3A BRIP1 DYSF RECQL4 ELF3 DDX3X HSP90AA1 ASTN1 PRKN TYR ANGPT1 WNK1 H2AC17 PCSK7 YY1AP1 TERT PTK2 CD274 MRE11 CNOT4 NUP107 GLI2 MED12 CCNB3 CTNNA1 BARD1 BRD4 LIFR SUZ12 CDH23 CDKN2B RXRA HECW1 DNAJC11 BRINP3 OR4C6 ELAC2 SERPINA7 CSMD1 ARFGEF2 PRKCI JARID2 RET MCM3 BIRC3 USP8 FAT2 SOS1 CHI3L1 MSR1 ATM TP63 STK11 KIF5B TJP1 HNRNPDL ERBB2 NPM1 TOP1 TBX22 EPHB1 AKT2 ROBO2 BCL11A CAMTA1 NTRK2 COPS2 PTPN11 PTPRU FLT1 PIK3C2B TSHR FN1 GNA11 SRGAP3

Column: Table_1.docx-0-Gene_list_5
Caption: in the proband’s family members. Targeted sequencing of a panel of 1021 genes ( **Supplementary Table S1**)  Click here for additional data file
Genes (105): MS4A1 FGF3 PIK3C2G HERC2 BCL11B ROBO3 PLK1 BCL2 HOXA11 ZNF750 PDGFRA ADCY1 RHEB AMER1 ABCG2 BTK CDK13 MACF1 INHBA ERBB3 AKT3 MAP2K1 IDH1 HSPA8 TYRP1 CYP1B1 ANK3 CAPN7 CPS1 WNT5A CCT3 SLIT2 FNDC4 GLI3 NDRG1 PPP2R1A KLF4 PDCD1 G3BP1 TOP2A ATR NTRK3 REL PMS2 SDHAF2 CDC73 BMPR2 ADGRL2 GSK3B NBN NRAS GNAQ EME2 CHN1 RAB35 RAD50 PRKDC MTHFR CSMD3 PARP1 FAP EBF1 CTNNB1 CD74 KIT TLE1 MDH2 CNTN1 IKBKE TPM3 EPHB4 KALRN ELOC ZBTB16 ELF4 SOX10 XRCC3 JAK2 PTPN13 CDKN2C NAP1L1 SVEP1 VDAC2 SUFU OR5L2 FLT3 DDX5 MLLT6 ARHGAP26 ETV6 FBXW7 TSHZ2 SETBP1 NUTM1 SRSF2 RYR1 DNM2 TFDP1 NUP210 TFE3 MEN1 NQO1 SI ASXL2 SMARCA4

Column: Table_1.docx-0-Gene_list_6
Caption: in the proband’s family members. Targeted sequencing of a panel of 1021 genes ( **Supplementary Table S1**)  Click here for additional data file
Genes (106): ALK CSNK1A1 ERBB4 FGF4 WSCD2 PDGFRA EMSY SMAD3 VEZF1 EP300 CYP1A1 BCL2A1 SYNCRIP KLHL6 EPOR LPP SOX17 ATRX MAML2 H2BC5 POLD1 NAV3 SYK MTRR EWSR1 NSD1 CREB3L1 G3BP2 ELL RHOA FASLG U2AF1 PDCD11 MSH2 HEY1 SDHB CHD1 INPP4A ZNF804B FOXA2 ZFHX3 CARD11 CCT5 PTPN2 SMARCB1 MET BNC2 TPR ANKRD27 DNMT1 NUP98 C1QA ATIC FCGR2A HSPD1 KAT6A MECOM TLL2 CDH1 NEB RAD51 ROCK1 BCL2L1 TFDP2 HOXA13 EGFR IKZF1 OR6F1 FLT4 PRRX1 ARHGAP29 SRSF7 GSTM5 ECT2L RAC1 RYR2 JAK3 ACACA IDH2 SETDB1 CEBPA TP53 ZC3H11A ABRAXAS1 DEK GMPS NR1I2 TCERG1 MAP2K2 PPP6C TSHZ3 PIK3R3 MMP2 MAD1L1 PASK SIN3A CUL3 PLXNA1 CNTN5 CIITA TMPRSS2 PDGFRB RELN NCOR1 GNAS AFF1

Column: Table_1.docx-0-Gene_list_7
Caption: in the proband’s family members. Targeted sequencing of a panel of 1021 genes ( **Supplementary Table S1**)  Click here for additional data file
Genes (105): TBX3 TP73 MAP2K4 AFF2 OBSCN IKZF2 KDM5A NTHL1 FANCA SSX1 PRX RPGR PDK1 GRIN2A SYNE1 SMC1A FCGR3A RAD51B MAGI2 PMS2 CHD1L KAT6B SPEN UBE2D2 CHEK1 MET INPP5D GSTP1 CNTNAP1 APC SDHC CASP8 FAT3 ATP12A RICTOR KLK1 GNA12 NFATC4 CCT6B SLC16A1 BPTF EZR PIP5K1A ZNF814 CKS1B CSNK1G3 ZMAT3 P2RY8 TCF12 MITF DHX35 H2BC11 ERCC1 C1S BCOR ZFP36L1 CYP2A13 GABRA6 FOXO3 ACIN1 MUC5B TLR4 ARHGAP35 TFE3 EPPK1 PDE4DIP MMP11 NDUFA13 HSPH1 CASP1 EPAS1 HOXA3 EEF1A1 RAC2 BCL2L11 VIM MSH3 POLE EML4 MEF2C IFNG FGF6 AURKA LRP2 HIP1 SMARCE1 WWOX PLXNB2 PRAM1 NBPF1 NR2F2 SBDS TRAF5 TTF1 FOXA1 CDK12 ANKRD30A DOCK2 CYLD SF1 PAX3 PTPRB TPM3 RFC1 ELMO1

Column: Table_1.docx-0-Gene_list_8
Caption: in the proband’s family members. Targeted sequencing of a panel of 1021 genes ( **Supplementary Table S1**)  Click here for additional data file
Genes (103): KRTAP5-5 TGFBR1 FANCC RAD21 KCNJ5 RINT1 PRDM1 RGS3 CHD3 C3orf70 EPCAM GATA2 MN1 PTPRD RAD51C SDHD HOXA9 PSG2 NF1 H1-2 BCL3 SMC1B PKD1L2 EGR3 ACTB CSNK2A1 DOCK7 POLQ DAXX PDGFB MSH6 OGDH TAF1 H2BC12 FOXQ1 ERCC3 WASF3 NCAM2 CRLF2 PPARG CYP2C19 F8 CLCC1 GNA13 ARID4B POT1 MSH2 HDAC1 MAGOH IFNGR1 LRP4 CHEK2 ZFP36L2 SF3A1 AFF3 PAX7 P4HB MGA IKZF3 TTL TCF7L2 CD22 SLC1A2 AR TLX3 ELN RPL22 ERG NFE2L2 AURKB KDM5C ANKRD30B GUSB FGFR1 CASQ2 BLM TCF3 SMO MLH1 ATP11B BRD2 FAT4 MAP3K1 SPOP FOXL2 UBR5 CNTNAP5 FKBP5 NTRK1 NR4A2 CILK1 CBFB SCUBE2 TSC1 CDK4 WWP1 PHF6 TRERF1 INPPL1 MYB EPS15 STAG1 DHX9

Column: Table_1.docx-0-Gene_list_9
Caption: in the proband’s family members. Targeted sequencing of a panel of 1021 genes ( **Supplementary Table S1**)  Click here for additional data file
Genes (103): HDAC4 WDR90 CBLB ATP1A1 TUBA3C ZFPM2 RAF1 PPM1D TAF15 FCGR1A NRP2 BCL9 POLR2B CDK6 COL1A1 CYP2C8 MTOR FAM131B CTLA4 MYC TSC2 OMD TET2 TGFBR3 CD33 ERBIN COL26A1 PKHD1 SOX2 RAD54B RPTOR MAPK1 TCF4 FLG AXIN1 BMPR1A FANCD2 PABPC1 RHOH STAT1 PTPRF UGT1A1 NTRK3 H2BC17 PIK3CA WWP2 IGF1R LSMEM1 NF2 SLC22A16 CIC DIAPH1 SEC31A PRDM16 MNDA ERG RAD51D MAML2 SMURF2 KCNQ2 PSIP1 GFRAL PBX1 HOXC13 IFITM1 IL1RAPL1 H3-3A TMEM132D MLH3 MYBL2 DDR1 IRF4 NFE2L3 NCF2 RNASEL MIB1 CLDN18 EPHA2 LRP5 SERPINB3 H1-3 DOT1L TRIM24 ETV6 KDM6A SPRR3 ARNT AFF4 EIF2AK3 L3MBTL1 ARAF FGFR2 SF3A3 FOXP1 CBL ACTG1 CHD4 PDILT CRNKL1 BRD3 GNG2 FRG1 ANKRD36B
